Paper: PMC11908047 (part 1 of 3)
Source: Rummagene, which extracts columns of genes from supplementary tables. Genes are given as human symbols even where the study used another organism, and not in the table's order.

Column: 12943_2025_2256_MOESM4_ESM.xlsx-Table_S3B_-_RNA-Table_S3B_Molecular_signatures_for_UCC_clusters
Genes (2459): A2M, A2ML1, AADAT, ABCA1, ABCA13, ABCA2, ABCA7, ABCB1, ABCB6, ABCC3, ABCC5, ABHD14A, ABI3, ABI3BP, ABL2, ABLIM1, ABO, ABTB3, ACAA2, ACAP1, ACAP3, ACKR1, ACOX3, ACP3, ACP5, ACSF2, ACSM3, ACTA2, ACTN1, ACVRL1, ADA, ADA2, ADAD2, ADAM12, ADAM19, ADAM28, ADAM33, ADAMDEC1, ADAMTS10, ADAMTS2, ADAMTS9, ADAMTSL4, ADAP1, ADAP2, ADAT3, ADCY6, ADCY7, ADGRA2, ADGRA3, ADGRB2, ADGRE2, ADGRE5, ADGRF1, ADGRF4, ADGRF5, ADGRL4, ADH7, ADK, ADM, ADORA2A, ADRA2A, ADRB2, AEBP1, AFAP1, AFAP1L1, AGAP1, AGAP2, AGL, AGR2, AHDC1, AHNAK2, AHR, AIF1, AIM2, AJUBA, AK4, AKAP12, AKNA, AKR1B10, AKR1B15, AKR1C2, AKR7A3, ALDH1A1, ALDH1A2, ALDH1A3, ALDH1B1, ALDH3A1, ALDH3B1, ALDH4A1, ALOX12, ALOX5, ALOX5AP, ALOXE3, ALS2CL, AMH, AMIGO2, AMOTL1, AMT, AMTN, ANG, ANGPT2, ANGPTL2, ANGPTL4, ANKRD10, ANKRD35, ANKRD37, ANKRD44, ANKRD65, ANKS6, ANLN, ANO6, ANO9, ANPEP, ANTXR1, ANTXR2, ANXA1, ANXA6, AOAH, AOPEP, AP2B1, APBB1, APBB1IP, APLN, APLNR, APOBEC3A, APOBEC3G, APOC1, APOD, APOE, APOL3, APOL6, AQP1, AQP3, AQP5, AQP9, AREG, ARFGAP1, ARG2, ARHGAP15, ARHGAP18, ARHGAP22, ARHGAP25, ARHGAP29, ARHGAP30, ARHGAP31, ARHGAP33, ARHGAP8, ARHGAP9, ARHGDIB, ARHGEF16, ARHGEF17, ARHGEF19, ARHGEF25, ARHGEF26, ARHGEF4, ARHGEF6, ARL4D, ARL6IP5, ARMC9, ARMCX2, ARNT2, ARSI, ASB2, ASF1B, ASPHD1, ASPN, ASRGL1, ATF7-NPFF, ATG4D, ATG9B, ATM, ATP10B, ATP13A4, ATP1B3, ATP2A3, ATP6V1B1, ATP8A1, ATP8B2, ATP8B4, AVPI1, AXIN2, AXL, B3GNT3, B3GNT4, B3GNT5, B3GNT7, B3GNT8, B4GALNT1, B4GALNT4, BAG2, BAIAP2L2, BAK1, BAMBI, BANK1, BASP1, BATF, BATF2, BBC3, BCAM, BCL11A, BCL2A1, BCL2L10, BCL2L15, BDH1, BDKRB1, BEND7, BHLHE40, BHLHE41, BICC1, BICD2, BICDL2, BIN1, BIN2, BIRC3, BMAL2, BMERB1, BMP2, BMP4, BMP7, BNC1, BNIP3, BNIPL, BRME1, BSPRY, BST1, BTBD3, BTK, BTN3A1, BTN3A3, C11orf24, C11orf96, C12orf56, C16orf54, C1QA, C1QB, C1QC, C1QTNF1, C1QTNF3, C1QTNF5, C1R, C1S, C1orf115, C1orf162, C1orf54, C2, C20orf96, C21orf58, C3, C3AR1, C4A, C4B, C5AR1, C6orf141, CA11, CA2, CA9, CABLES1, CACNA2D3, CACNB1, CADM1, CADPS2, CALCRL, CALD1, CALHM2, CALHM6, CALML3, CALML4, CALML5, CAMK2N1, CAMKK1, CAMSAP1, CAMSAP3, CAPN14, CAPN5, CAPNS2, CAPS, CARD10, CARD11, CARD14, CARD16, CASP1, CASP14, CASP4, CASTOR1, CASZ1, CAV1, CAV2, CAVIN1, CAVIN3, CBR3, CC2D1A, CC2D2A, CCDC106, CCDC120, CCDC146, CCDC51, CCDC57, CCDC69, CCDC74A, CCDC74B, CCDC78, CCDC80, CCHCR1, CCL11, CCL13, CCL14, CCL18, CCL19, CCL2, CCL21, CCL22, CCL3, CCL3L3, CCL4, CCL4L2, CCL5, CCL8, CCN1, CCN2, CCN4, CCN5, CCND1, CCND2, CCPG1, CCR1, CCR2, CCR5, CCR7, CCRL2, CD109, CD14, CD163, CD163L1, CD164L2, CD1E, CD2, CD200, CD24, CD247, CD248, CD27, CD276, CD300A, CD300LF, CD302, CD320, CD33, CD34, CD37, CD38, CD3D, CD3E, CD3G, CD4, CD44, CD48, CD5, CD52, CD53, CD55, CD59, CD6, CD63, CD68, CD69, CD7, CD72, CD74, CD79A, CD79B, CD81, CD83, CD84, CD86, CD8A, CD8B, CD9, CD93, CD96, CDA, CDC42BPG, CDC42EP2, CDH11, CDH13, CDH24, CDH3, CDH5, CDK20, CDK5RAP3, CDK6, CDKN1A, CDKN2B, CDKN2C, CDKN2D, CDR2L, CDYL, CEACAM19, CEACAM21, CEACAM5, CEL, CELF2, CELSR2, CEMIP2, CENPT, CENPU, CENPV, CENPW, CEP112, CERCAM, CERKL, CERS3, CFAP144, CFAP20DC, CFAP251, CFAP36, CFAP410, CFB, CFD, CFP, CGB7, CGN, CGREF1, CH25H, CHDH, CHI3L1, CHI3L2, CHKA, CHL1, CHN1, CHPF, CHPT1, CHRD, CHRNB4, CHST10, CHST11, CHST15, CHST2, CHTF18, CIART, CIMAP1B, CITED4, CKMT1B, CLCA2, CLCA4, CLCF1, CLDN1, CLDN3, CLDN5, CLDN7, CLEC10A, CLEC12A, CLEC14A, CLEC3B, CLEC4A, CLEC4E, CLIC2, CLIC6, CLMB, CLMN, CLMP, CLTB, CLTCL1, CMBL, CMKLR1, CMTM3, CMTM4, CMTM7, CMTM8, CNFN, CNIH2, CNKSR1, CNKSR3, CNOT12, CNRIP1, COBL, COL12A1, COL14A1, COL15A1, COL17A1, COL18A1, COL1A1, COL1A2, COL27A1, COL3A1, COL4A1, COL4A2, COL4A5, COL5A2, COL5A3, COL6A1, COL6A2, COL6A3, COL7A1, COL8A1, COMMD3-BMI1, COMP, COMTD1, COQ10A, CORO1A, CORO6, COTL1, COXFA4L2, CP, CPA3, CPAMD8, CPD, CPEB4, CPED1, CPNE5, CPQ, CPT1B, CPVL, CPXM1, CPXM2, CPZ, CRACDL, CRACR2A, CRACR2B, CRCT1, CREB3L1, CREB3L2, CREBL2, CREG2, CRELD1, CRIP1, CRIP2, CRISPLD2, CRNN, CROCC, CRYBG2, CRYGS, CSAD, CSF1R, CSF2RA, CSF2RB, CSF3R, CSPG4, CSRP2, CST6, CST7, CSTA, CSTB, CTLA4, CTNNAL1, CTNNBIP1, CTSC, CTSF, CTSK, CTSL, CTSO, CTSS, CTSV, CTSW, CTSZ, CTXN1, CUEDC1, CUL9, CUTA, CX3CL1, CXCL1, CXCL10, CXCL11, CXCL12, CXCL13, CXCL17, CXCL2, CXCL3, CXCL5, CXCL6, CXCL8, CXCL9, CXCR2, CXCR3, CXCR4, CXCR6, CYB5R1, CYBB, CYBRD1, CYFIP2, CYP24A1, CYP26B1, CYP27A1, CYP27C1, CYP2C18, CYP2D6, CYP2S1, CYP3A5, CYP4B1, CYP4F12, CYP4F3, CYP4X1, CYP7B1, CYRIA, CYSRT1, CYSTM1, CYTH4, CYTIP, D2HGDH, DAB2, DAP, DAPK1, DAPL1, DBI, DBNDD1, DBP, DCHS1, DCN, DCST2, DCUN1D3, DCUN1D5, DDAH1, DDAH2, DDR2, DDX60L, DEFB4A, DENND2C, DENND6B, DEPDC7, DEPTOR, DERL3, DGCR8, DGKA, DGKD, DGKQ, DHRS3, DHRS7, DIO2, DIPK1A, DIPK2A, DIPK2B, DIXDC1, DKK3, DLC1, DLK2, DLL1, DMKN, DMRTA2, DNAAF11, DNAAF3, DNAH14, DNAJB1, DNAJB2, DNAJB5, DNAJB9, DNAJC10, DNMT3B, DOCK10, DOCK11, DOCK2, DOCK4, DOCK8, DOK1, DOK2, DOK3, DOT1L, DPEP2, DPT, DPYSL2, DQX1, DSC2, DSC3, DSE, DSG3, DTX3, DTX4, DUOX1, DUOX2, DUOXA1, DUSP14, DUSP4, DUSP6, DUSP7, DUSP9, DXO, DYSF, E2F2, E2F5, E2F7, EBI3, EBP, ECHDC2, ECHDC3, ECI2, ECM1, ECM2, ECSCR, EDARADD, EDDM13, EDN2, EFEMP1, EFEMP2, EFHC1, EFHD1, EFNB1, EFS, EGFL6, EGFR, EGR2, EHD2, EHF, EIF2AK2, EIF2S1, EIF5A2, ELAPOR1, ELF3, ELMO1, ELOVL3, EMB, EMCN, EME2, EMID1, EMILIN1, EML1, EMP1, EMP3, ENAH, ENC1, ENG, ENO2, ENO3, ENPP2, ENTPD1, ENTPD6, ENTREP1, EPB41L1, EPB41L3, EPCAM, EPDR1, EPHA2, EPHB3, EPHB6, EPHX2, EPHX3, EPN3, EPOR, EPPK1, EPS8, EPS8L1, EPS8L2, ERCC2, ERGIC1, ERN2, ERO1A, ESM1, ESPL1, ESPN, ESR1, ESRP2, ETS1, ETV1, ETV4, EVA1A, EVI2A, EVI2B, EVPL, EVPLL, EXOC6B, EXT2, EYA2, F13A1, F2R, F3, FAABTP, FAAH, FABP5, FADS3, FAHD2B, FAM107B, FAM110A, FAM110C, FAM135A, FAM13A, FAM149A, FAM162A, FAM171A1, FAM174B, FAM193B, FAM221A, FAM229A, FAM229B, FAM25A, FAM3B, FAM78A, FAM89A, FAP, FARP1, FAS, FASLG, FAT2, FBF1, FBLIM1, FBLN2, FBLN5, FBN1, FBP1, FBXL2, FBXO27, FCER1G, FCGR1A, FCGR2A, FCGR2B, FCGR3A, FCGR3B, FCGRT, FCMR, FCN1, FCRL5, FDFT1, FERMT1, FERMT2, FERMT3, FEZ1, FFAR2, FGD2, FGD5, FGD6, FGF11, FGF7, FGFBP1, FGFR1, FGFR3, FGFR4, FGFRL1, FGL2, FGR, FHIP2B, FHL2, FILIP1L, FJX1, FKBP10, FKBP11, FKBP7, FLI1, FLNA, FLRT2, FLVCR2, FLYWCH1, FMNL1, FMNL2, FMO1, FMO4, FMOD, FN3K, FOLR2, FOSL1, FOXE1, FOXF2, FOXJ1, FOXN1, FOXP3, FPR1, FPR3, FRMD6, FRMD8, FRRS1, FRY, FRZB, FSCN1, FST, FSTL1, FSTL3, FSTL4, FUCA1, FUT3, FUT6, FUT8, FUZ, FXYD3, FXYD6, FYB1, FYN, FZD2, FZD4, G0S2, GAB3, GABRE, GABRQ, GALNT18, GALNT6, GAN, GAS7, GASK1B, GATA2, GBGT1, GBP1, GBP2, GBP4, GBP5, GBP6, GDF15, GEM, GFOD1, GFPT1, GFPT2, GGT1, GGT5, GGT6, GGT7, GGTA1, GIMAP1, GIMAP1-GIMAP5, GIMAP2, GIMAP4, GIMAP5, GIMAP6, GIMAP7, GIMAP8, GINS3, GIPC1, GIPC2, GJA4, GJB2, GJB3, GJB6, GJC1, GKAP1, GLB1L, GLB1L2, GLI4, GLIPR1, GLIPR2, GLIS2, GLRX, GLS, GLS2, GLT8D2, GLTP, GMDS, GMFG, GMPR, GNA15, GNAI1, GNAS, GNB3, GNG2, GNGT2, GNLY, GNS, GOLGA6L10, GOLGA6L9, GOLM1, GOLT1A, GPC1, GPC2, GPC4, GPR132, GPR157, GPR15LG, GPR160, GPR171, GPR183, GPR34, GPR35, GPR65, GPR68, GPR87, GPRC5B, GPRIN1, GPSM1, GPSM2, GPSM3, GPT, GPT2, GPX2, GPX8, GRAMD1A, GRAP2, GRB7, GREM1, GRHL1, GRHL3, GRIPAP1, GSDMC, GSDME, GTF2IRD1, GUCY1A1, GULP1, GYPC, GZMA, GZMB, GZMH, GZMK, GZMM, H2AC8, HAAO, HACD1, HADH, HAGHL, HAP1, HAS3, HAUS5, HAVCR2, HBEGF, HCAR2, HCAR3, HCK, HCLS1, HCN3, HCST, HDAC10, HDC, HELZ2, HEPH, HEPHL1, HERC3, HERPUD1, HES1, HES2, HES6, HID1, HIF1A, HILPDA, HK3, HLA-DMA, HLA-DMB, HLA-DOA, HLA-DOB, HLA-DPA1, HLA-DPB1, HLA-DQA1, HLA-DQA2, HLA-DQB1, HLA-DQB2, HLA-DRA, HLA-DRB1, HLA-DRB5, HLF, HMCN1, HMGB2, HMGN3, HMOX1, HNMT, HOMER3, HOOK2, HOXA1, HOXA10, HOXA11, HOXA13, HOXB3, HOXB5, HOXB6, HOXB9, HOXC10, HOXC13, HOXC6, HPRT1, HR, HRH1, HSD11B1, HSD17B1, HSD17B11, HSD17B2, HSF4, HSH2D, HSPB1, HVCN1, HYCC1, HYOU1, ICA1, ICAM1, ICAM2, ICAM3, ICOS, IDO1, IFFO1, IFFO2, IFI30, IFI6, IFIT2, IFIT3, IFITM2, IFT81, IGF1R, IGF2, IGF2BP2, IGFBP4, IGFBP6, IGFBP7, IGFL1, IGFLR1, IGLL5, IGSF3, IGSF6, IGSF9, IKBIP, IKZF1, IKZF2, IKZF3, IL10RA, IL11, IL12RB1, IL12RB2, IL16, IL17D, IL17RB, IL18BP, IL1A, IL1B, IL1R1, IL1R2, IL1RAP, IL20RB, IL21R, IL23A, IL24, IL2RA, IL2RB, IL2RG, IL33, IL36G, IL36RN, IL3RA, IL4I1, IL6ST, IL7R, IMPA2, INF2, INHBA, INKA1, INKA2, INPP5D, INPP5J, INPPL1, INSIG2, IPPK, IQCE, IQCK, IRAG2, IRF1, IRF4, IRF5, IRF8, IRS2, IRX2, IRX3, IRX5, ISG15, ISLR, ISYNA1, ITGA1, ITGA11, ITGA3, ITGA4, ITGA5, ITGA6, ITGA7, ITGAL, ITGAM, ITGAX, ITGB1, ITGB2, ITGB4, ITGB7, ITK, ITM2A, ITM2C, ITPR2, IVD, IVL, IZUMO4, JAG2, JAK3, JAM2, JAM3, JAML, JARID2, JCHAIN, JMJD7, JMJD7-PLA2G4B, JSRP1, JUN, JUP, KANK2, KATNAL2, KAZALD1, KAZN, KBTBD12, KCNAB2, KCNJ8, KCNMA1, KCNN4, KCNQ1, KCTD11, KCTD12, KCTD14, KCTD17, KDELR1, KDELR3, KDM5B, KDR, KIF7, KIF9, KIFC2, KIFC3, KIRREL1, KLC3, KLF10, KLF4, KLF5, KLF6, KLF7, KLF8, KLHDC9, KLHL17, KLHL21, KLHL6, KLK10, KLK12, KLK13, KLK5, KLK6, KLK7, KLK8, KLRB1, KLRD1, KLRK1, KREMEN1, KRI1, KRT10, KRT13, KRT14, KRT15, KRT16, KRT17, KRT18, KRT19, KRT5, KRT6A, KRT6B, KRT6C, KRT7, KRT78, KRT8, KRTDAP, KYAT1, KYNU, LAD1, LAIR1, LAMA2, LAMA3, LAMB1, LAMB2, LAMB3, LAMC1, LAMC2, LAMC3, LAMP5, LAP3, LAPTM5, LARP6, LAT2, LBH, LCAT, LCK, LCP1, LCP2, LDAF1, LDB2, LDHA, LDHD, LDLR, LDLRAD3, LDLRAD4, LDOC1, LEF1, LETM2, LFNG, LGALS1, LGALS2, LGALS7, LGALS7B, LGALS9C, LGMN, LHFPL2, LHFPL6, LIF, LILRA5, LILRA6, LILRB1, LILRB2, LILRB3, LILRB4, LIMA1, LIMD2, LIN7B, LIPA, LIPE, LIPG, LLGL2, LMCD1, LMNTD2, LMO2, LMOD1, LNX1, LOC730098, LOXL1, LOXL2, LPAR3, LPAR6, LPCAT1, LPIN2, LPIN3, LPXN, LRATD1, LRFN4, LRIG1, LRP1, LRP12, LRP3, LRP5, LRRC25, LRRC32, LRRC56, LST1, LTB, LTB4R, LTB4R2, LTBP3, LUM, LXN, LY6D, LY6G6C, LY6K, LY86, LY9, LY96, LYL1, LYLDT1, LYPD1, LYPD3, LYPD6B, LYZ, LZTS3, MAB21L4, MAF, MAGED1, MAGED2, MAGED4B, MAGEH1, MAL, MAL2, MALL, MAMDC4, MAN1A1, MAOA, MAP1S, MAP3K12, MAP3K20, MAP3K6, MAP4K1, MAP4K4, MAP7D3, MAPK10, MAPK12, MAPK15, MAPK8IP1, MAPKBP1, MAPRE2, MARCHF1, MARCKSL1, MARK1, MARVELD1, MASP1, MATCAP1, MBD6, MCF2L, MCOLN2, MCOLN3, MCTP1, MDFI, MDFIC, ME3, MEAK7, MEF2C, MEGF6, MEI1, MEIS1, MERTK, MEST, MET, METRN, METTL8, MFAP2, MFAP3, MFAP4, MFAP5, MFNG, MGAT3, MGAT4A, MGP, MICAL2, MICALL2, MID1, MIGA2, MILR1, MIMS1, MINK1, MISP, MISP3, MITF, MKNK2, MLPH, MMD, MMEL1, MMP1, MMP10, MMP11, MMP12, MMP13, MMP15, MMP19, MMP2, MMP28, MMP3, MMP9, MNDA, MNS1, MOB3B, MORC4, MOXD1, MPDZ, MPEG1, MPP1, MPZL2, MRAP2, MRAS, MRC1, MRGPRF, MRPL33, MRPS17, MS4A1, MS4A4A, MS4A6A, MS4A7, MSANTD3, MSC, MSI2, MSLN, MSN, MSR1, MSX2, MT1X, MT2A, MTARC2, MTSS1, MUC1, MUC15, MUC16, MUC21, MUC4, MVK, MXD1, MXD3, MXRA8, MYADM, MYB, MYC, MYCL, MYH10, MYH14, MYL9, MYLK, MYO15B, MYO1B, MYO1F, MYO1G, MYO3A, MYO5A, MYO5C, MYRF, MZB1, N4BP3, NAAA, NAALADL1, NABP1, NAMPT, NAT14, NBEAL2, NCF1, NCF2, NCF4, NCKAP1L, NCS1, NDRG1, NDRG2, NDRG4, NECAB3, NECTIN1, NECTIN4, NEDD4, NEDD9, NEIL1, NEK6, NEURL1B, NFAM1, NFASC, NFATC2, NFATC4, NFIB, NHERF1, NHERF2, NID1, NID2, NIPAL1, NIPAL2, NIPAL4, NKG7, NLRC3, NMB, NME4, NMNAT3, NMU, NNMT, NOCT, NOL4L, NOTCH3, NOXA1, NOXO1, NPDC1, NPHP1, NPIPB15, NPL, NPR2, NPW, NR1D1, NR1H3, NR2F1, NR2F2, NR4A1, NRG1, NRIP1, NRIP3, NRP1, NRP2, NRROS, NSG1, NT5E, NTF4, NTRK2, NUAK2, NUCB2, NUDT8, NUPR1, NXPH4, OAS3, OBSL1, OLFML1, OLFML2B, OLFML3, OLR1, OPLAH, OR2I1, ORAI2, OSBPL5, OSBPL7, OSBPL8, OSCAR, OSM, OSMR, OTUD1, OTULINL, OVOL1, P2RX5, P2RX7, P2RY1, P2RY10, P2RY13, P2RY2, P2RY6, P3H2, P3H3, P3H4, P4HTM, PABPC1L, PADI1, PADI2, PADI3, PAG1, PALM, PALS2, PAMR1, PANX1, PAPSS2, PAQR5, PARD3, PARD6G, PARM1, PARP15, PARP8, PARVB, PARVG, PATZ1, PAX8, PAX9, PCDH18, PCOLCE, PCOLCE2, PCP2, PCP4L1, PCSK6, PDCD1, PDCD1LG2, PDE4A, PDE4B, PDE9A, PDGFA, PDGFC, PDGFRA, PDGFRB, PDGFRL, PDP1, PDPN, PDXP, PEAR1, PECAM1, PECR, PEG10, PER3, PERM1, PERP, PFKFB3, PFKFB4, PGAP6, PGD, PGF, PGK1, PGLYRP3, PGLYRP4, PGM2, PGPEP1, PHC1, PHGDH, PHLDA1, PHLDA2, PHLDA3, PHLDB1, PHLDB2, PHLDB3, PHYH, PI3, PIDD1, PIERCE1, PIGR, PIK3AP1, PIK3CD, PIK3R1, PIK3R2, PIK3R5, PILRA, PIM1, PIM2, PIP4P2, PIR, PITHD1, PITPNM3, PITX1, PKDCC, PKIA, PKIG, PKN1, PKN3, PKP1, PKP2, PKP3, PLA2G4B, PLA2G4E, PLA2G4F, PLA2G6, PLA2G7, PLAAT3, PLAAT4, PLAGL1, PLAU, PLAUR, PLCB2, PLCD1, PLCD3, PLCG2, PLCH2, PLCL2, PLD1, PLD4, PLEK, PLEK2, PLEKHA6, PLEKHA7, PLEKHB1, PLEKHG5, PLEKHG6, PLEKHH3, PLEKHN1, PLEKHO1, PLEKHO2, PLK2, PLOD3, PLP2, PLPP5, PLS3, PLSCR3, PLTP, PLVAP, PLXDC2, PLXNA2, PLXNB1, PLXNB3, PLXNC1, PLXND1, PMAIP1, PMP22, PNCK, PNKD, PNPLA2, PODN, PODXL, POF1B, POFUT2, POLR3G, PON2, POSTN, POU2AF1, POU2F2, PPARD, PPARG, PPFIA4, PPFIBP2, PPL, PPM1J, PPP1R13B, PPP1R13L, PPP1R14C, PPP1R16B, PPP1R3E, PPP2R2C, PPP2R3B, PRCP, PRELP, PREX1, PRF1, PRICKLE3, PRIMA1, PRKAR1B, PRKAR2B, PRKCA, PRKCB, PRKX, PRNP, PROCR, PROM2, PROSER2, PRR15, PRR15L, PRRG4, PRRT2, PRRX1, PRSS22, PRSS23, PRSS27, PRXL2B, PSAP, PSORS1C1, PSTPIP1, PTAFR, PTGDS, PTGER4, PTGES, PTGS1, PTGS2, PTHLH, PTOV1, PTP4A1, PTPN22, PTPN7, PTPRC, PTPRCAP, PTPRG, PTPRJ, PTPRM, PTPRO, PTPRU, PTPRZ1, PTTG1, PVR, PVRIG, PXDN, PXN, PYCR1, PYGL, PYHIN1, PYROXD2, QPCT, QPRT, RAB11FIP3, RAB17, RAB20, RAB26, RAB30, RAB31, RAB34, RAB36, RAB37, RAB38, RAB7B, RAB8B, RAC1, RAC2, RAC3, RAD9A, RADX, RAET1G, RAET1L, RAMP1, RAMP3, RANBP17, RAP1GAP, RAPGEFL1, RARB, RARRES1, RARRES2, RASA3, RASAL3, RASD1, RASGRP1, RASGRP2, RASGRP3, RASL11A, RASSF10, RASSF2, RASSF4, RASSF5, RBBP8NL, RBMS2, RBP5, RBPMS, RCC2, RCN1, RCN3, RCSD1, RDH13, RDH5, REEP4, RELCH, RENBP, REPIN1, RESF1, RETREG1, RFC4, RFK, RFTN1, RGCC, RGL1, RGMA, RGS1, RGS10, RGS12, RGS14, RGS20, RGS4, RGS5, RHBDL1, RHBDL2, RHCG, RHOBTB1, RHOBTB2, RHOD, RHOH, RHOJ, RHOV, RHPN1, RHPN2, RIBC2, RIGI, RIMKLB, RIN1, RIPK4, RIPOR2, RMI2, RNASE1, RNASE2, RNASE4, RNASE6, RNASE7, RNF157, RNF168, RNF183, RNF207, RNF217, RNF223, RNFT2, RORC, RPP40, RPS27L, RPS6KL1, RRAD, RRAS2, RTKN2, RTN1, RUBCNL, S100A10, S100A11, S100A12, S100A13, S100A14, S100A2, S100A3, S100A4, S100A7, S100A8, S100A9, S1PR1, S1PR3, S1PR4, S1PR5, SAA1, SACK1A, SACK1B, SACK1C, SACK1F, SACK1G, SAMD1, SAMD3, SAMD4A, SAMD9, SAMD9L, SAMHD1, SAMSN1, SARM1, SASH3, SBK1, SBSN, SCARB1, SCARF2, SCCPDH, SCEL, SCIMP, SCN1B, SCNN1B, SCNN1G, SCUBE2, SDC1, SDC2, SDC3, SDCBP2, SDR9C7, SDS, SEC14L2, SEL1L, SEL1L3, SELENBP1, SELENOM, SELENOP, SELL, SELP, SELPLG, SEMA3B, SEMA3F, SEMA4B, SEMA4G, SEMA7A, SEPTIN1, SEPTIN10, SEPTIN3, SEPTIN4, SEPTIN6, SERINC2, SERPINA1, SERPINB1, SERPINB13, SERPINB3, SERPINB5, SERPINB7, SERPINB9, SERPINE1, SERPINF1, SERPING1, SERPINH1, SEZ6L2, SFN, SFRP1, SFRP2, SFRP4, SGCE, SGPP1, SH2B3, SH2D1A, SH2D2A, SH2D3C, SH2D4A, SH3BGRL, SH3BGRL2, SH3BP4, SH3BP5, SH3KBP1, SH3RF2, SHC1, SHC2, SHISA4, SHROOM2, SHROOM3, SIGLEC1, SIGLEC10, SIGLEC12, SIGLEC7, SIGLEC9, SIM2, SIPA1L2, SIRPA, SIRPG, SIT1, SLA, SLA2, SLAMF6, SLAMF7, SLAMF8, SLC10A6, SLC11A1, SLC12A2, SLC12A7, SLC15A2, SLC15A3, SLC16A1, SLC16A5, SLC17A9, SLC1A3, SLC22A23, SLC22A3, SLC23A3, SLC25A27, SLC25A29, SLC26A6, SLC27A4, SLC28A3, SLC29A2, SLC2A1, SLC2A10, SLC2A11, SLC2A3, SLC2A9, SLC31A2, SLC38A1, SLC38A2, SLC38A5, SLC39A10, SLC39A14, SLC39A7, SLC40A1, SLC41A2, SLC43A1, SLC43A2, SLC44A3, SLC44A4, SLC46A1, SLC46A3, SLC4A11, SLC51A, SLC52A1, SLC66A3, SLC6A11, SLC6A8, SLC6A9, SLC7A5, SLC7A7, SLC9A9, SLC9D1, SLCO2B1, SLCO4A1, SLFN11, SLFN5, SMAP2, SMARCA1, SMARCD3, SMC1B, SMIM10, SMIM5, SMOC2, SMOX, SMPDL3B, SMTN, SMYD3, SNAI2, SNAPC1, SNCAIP, SNED1, SNTB1, SNX10, SNX20, SOCS3, SOD3, SORBS2, SOWAHB, SOWAHC, SOX13, SOX15, SOX2, SOX21, SOX7, SOX9, SP140, SPACA6, SPAG17, SPARCL1, SPATA13, SPATA20, SPATA6, SPCS3, SPHK1, SPI1, SPINK5, SPINK7, SPIRE2, SPN, SPOCD1, SPOCK1, SPOCK2, SPON1, SPON2, SPP1, SPRR1A, SPRR1B, SPRR2A, SPRR2D, SPRR2E, SPRR2F, SPRR3, SPRY1, SPTBN5, SQLE, SREBF1, SREBF2, SRGN, SRI, SRRM3, SSBP2, SSPN, ST3GAL4, ST3GAL5, ST6GAL1, ST6GALNAC2, ST8SIA4, STAB1, STAP2, STARD10, STARD13, STAT1, STAT4, STC2, STEAP1B, STK17A, STK17B, STK36, STMN1, STMN3, STON2, STRIP2, STX11, STX19, STX1A, STYK1, SUGCT, SULF1, SULF2, SULT1A1, SULT1A4, SULT2B1, SUSD3, SUSD4, SVIP, SYBU, SYCE1L, SYCE2, SYNE1, SYNE4, SYNPO, SYNPO2, SYT11, SYT7, SYTL1, TACC2, TACSTD2, TAF1D, TAGAP, TAGLN, TAX1BP3, TBC1D10C, TBC1D16, TBC1D2, TBC1D3B, TBC1D3L, TBX6, TBXAS1, TCAF2, TCEA2, TCEAL3, TCEAL9, TCF4, TCN2, TCP11, TCP11L1, TCTN1, TCTN3, TDO2, TECR, TEF, TELO2, TENT5B, TENT5C, TESC, TESK2, TFCP2L1, TFEC, TFF3, TFPI, TFR2, TGFA, TGFB1, TGFB1I1, TGFB3, TGFBI, TGFBR2, TGM1, TGM2, TGM5, THBD, THBS1, THEMIS2, THRA, THSD1, THY1, TIAM1, TIE1, TIGIT, TIMP1, TIMP2, TIMP3, TINAGL1, TINCR, TIPE2, TLCD4, TLCD5, TLE2, TLN2, TLR1, TLR4, TM4SF18, TM4SF19, TM6SF1, TMC4, TMC5, TMC8, TMCC3, TMEM119, TMEM125, TMEM134, TMEM140, TMEM154, TMEM158, TMEM176A, TMEM176B, TMEM184A, TMEM204, TMEM205, TMEM231, TMEM263, TMEM273, TMEM40, TMEM44, TMEM47, TMEM50B, TMEM63A, TMEM63C, TMEM79, TMEM86A, TMEM8B, TMEM91, TMEM97, TMEM98, TMIGD3, TMPRSS11A, TMPRSS11B, TMPRSS11D, TMPRSS11E, TMPRSS11F, TMPRSS2, TMPRSS3, TMPRSS4, TNF, TNFAIP3, TNFAIP6, TNFRSF12A, TNFRSF17, TNFRSF19, TNFRSF1B, TNFRSF25, TNFRSF4, TNFSF10, TNFSF12, TNFSF13, TNFSF13B, TNFSF9, TNK1, TNK2, TNNI3, TNNT1, TNNT2, TNPO1, TNS1, TNS2, TNS3, TNXB, TOLLIP, TOM1L2, TOP1MT, TP53AIP1, TP53I11, TP63, TP73, TPD52L1, TPM1, TPM2, TPSAB1, TPSB2, TRAF1, TRAF3IP2, TRAF3IP3, TRANK1, TRAPPC6A, TREM1, TREM2, TRIB3, TRIM16, TRIM29, TRIM31, TRIM45, TRIM59, TRIM69, TRIM7, TRIM73, TRIM8, TRO, TRPV2, TRPV3, TRPV6, TSC22D1, TSC22D2, TSHZ2, TSPAN1, TSPAN10, TSPAN11, TSPAN12, TSPAN13, TSPAN15, TSPAN3, TSPAN32, TSPAN33, TSPAN4, TSPAN5, TSPOAP1, TSPYL4, TST, TTC22, TTC7B, TTC9, TTLL3, TUBA1A, TUBB2A, TUBB3, TUBB6, TUFT1, TYMP, TYROBP, UBA6, UBD, UCN2, UCP2, UGT8, ULBP2, ULK1, UNC5B, UPP1, UTRN, VAMP5, VANGL2, VASH1, VASN, VAV1, VAV2, VAV3, VCAM1, VCAN, VEZF1, VILL, VIM, VIPR1, VLDLR, VNN2, VPS9D1, VSIG10L, VSIG4, VSNL1, VWA7, VWF, WARS1, WAS, WDFY4, WDR54, WDR86, WFDC1, WFDC2, WFDC5, WFS1, WIPF1, WNK2, WNT2, WNT2B, WNT9A, WTIP, WWC1, WWC2, XBP1, XCL2, XDH, XG, XPR1, YAP1, YBX2, YJU2B, ZAP70, ZBED2, ZBED3, ZBP1, ZBTB10, ZBTB38, ZBTB43, ZBTB7C, ZCCHC24, ZCWPW1, ZEB1, ZEB2, ZFR2, ZIC2, ZNF114, ZNF185, ZNF219, ZNF239, ZNF385A, ZNF395, ZNF419, ZNF428, ZNF444, ZNF506, ZNF541, ZNF579, ZNF618, ZNF662, ZNF683, ZNF703, ZNF750, ZNF775, ZP3, ZSCAN18
